Paper: PMC6305535
Source: Rummagene, which extracts columns of genes from supplementary tables. Genes are given as human symbols even where the study used another organism, and not in the table's order.

Column: WJG-24-5351.nxml--Spearman_correlation_coefficient_r
Caption: For CRA samples, there was a positive correlation of IL8 with miR-21 (r = 0.**4**)  Correlation analysis between the relative quantification of microRNAs with the inflammatory genes in adenoma and colorectal cancer samplesCRATLR2P valueTLR4NFKB1IL1BIL6IL8TNFCRC
Genes (8): IL6, IL1B, TLR2, NFKB1, TLR4, OCA2, CXCL8, TNF
